Gene lists read by software from the paper's tables and supplementary files (Rummagene). Names were converted to human gene symbols, whatever the organism studied; row order is not kept.

Genes (164): ABCC3, ACTA2, ACTN1, ADAMTS1, ADIPOR1, ANXA1, ANXA2, ARID5A, ARL4C, ATF5, BACE2, BCL3, BGN, BHLHE40, BMP1, C1R, C1RL, C1S, CAV1, CAVIN1, CAVIN3, CCN1, CD276, CD44, CEMIP2, CFI, CHI3L1, CNN2, COL18A1, COL1A1, COL1A2, COL3A1, COL5A1, COL5A2, COL6A1, COL6A2, CPD, DCBLD2, DPYD, DUSP1, ECM1, EFEMP1, EHD4, EMILIN1, EMILIN2, EMP1, ESYT1, FAM114A1, FAM20C, FBLIM1, FHL3, FHOD1, FN1, FOS, FOSL2, FSTL1, G0S2, GADD45A, GADD45B, GDF15, GEM, GMIP, HBEGF, HDAC7, HSD3B7, IER5L, IGFBP4, IMPDH1, ITGA3, ITGA5, ITPKC, JUNB, KCNE4, KIAA0040, KIRREL1, KLF6, LAMA4, LAMB1, LAMC1, LGALS3, LOXL1, LOXL2, LRP10, MANBA, MAPKAPK2, MARVELD1, MCL1, MMP14, MMP2, MVP, MXRA8, MYD88, MYH9, MYL9, MYOF, NAMPT, NEDD9, NFKB1, NID1, NRP1, NRP2, OCIAD2, OLFML2B, OSMR, PARVB, PCOLCE, PDIA5, PDLIM4, PDLIM7, PDPN, PLAU, PLK3, PLP2, PLXND1, PML, PROS1, PRSS23, PYGL, QSOX1, RAI14, RCAN1, RDH10, REEP4, RELB, RFTN1, RGS16, RND3, SBNO2, SERPINB8, SERPINE1, SERPINH1, SH2B3, SHC1, SLC10A3, SLC39A14, SLC9A1, SOCS3, SOD2, SPOCD1, SQSTM1, SRPX2, TAGLN, TAGLN2, TCIM, TGFBI, THBS1, TIMP1, TLNRD1, TNC, TNFAIP3, TNFRSF1A, TPM4, TRADD, TRIB1, TSPAN9, UNC5B, UPP1, VASN, VASP, VCL, VIM, WWTR1, ZBTB7B, ZFP36
Column: 12672_2024_1314_MOESM2_ESM.xlsx-S2-supplementary_table_2_164_common_genes_were_then_identified_by_intersecting_the_module_genes_across_three_datasets

Paper: PMC11387281
